Gene lists read by software from the paper's tables and supplementary files (Rummagene). Names were converted to human gene symbols, whatever the organism studied; row order is not kept.

Genes (8): MYC, BCL2, LRTM3, BTG2, RBM5, WWOX, TCL1A, CD83
Column: gkv419.nxml--Genes
Caption: We analyzed mutation data for **1**  Selected genes that carried signatures of accelerated evolution in the promotersBTG2TCL1AMYCBCL2CD83RBM5WWOXCCDC168

Paper: PMC4477653
